Paper: PMC12096173
Gene lists read by software from the paper's tables and supplementary files (Rummagene). Names were converted to human gene symbols, whatever the organism studied; row order is not kept.

Column: JCMM-29-e70318-s001.docx-2-Gene
Genes (8): ADAM12, CENPE, DDR1, GAPDH, GCSAM, KLHL15, PGK1, SRSF4

Column: JCMM-29-e70318-s001.docx-4-Gene_name
Genes (44): COL10A1, COL11A1, COL11A2, COL12A1, COL13A1, COL14A1, COL15A1, COL16A1, COL17A1, COL18A1, COL19A1, COL1A1, COL1A2, COL20A1, COL21A1, COL22A1, COL23A1, COL24A1, COL25A1, COL26A1, COL27A1, COL28A1, COL2A1, COL3A1, COL4A1, COL4A2, COL4A3, COL4A4, COL4A5, COL4A6, COL5A1, COL5A2, COL5A3, COL6A1, COL6A2, COL6A3, COL6A5, COL6A6, COL7A1, COL8A1, COL8A2, COL9A1, COL9A2, COL9A3

Column: JCMM-29-e70318-s001.docx-4-Previous_Symbols
Genes (11): COL11A1, COL12A1, COL14A1, COL17A1, COL18A1, COL26A1, COL3A1, COL6A5, COL8A1, COL8A2, COL9A2

Column: JCMM-29-e70318-s001.docx-5-ANAPC1
Genes (72): ANAPC10, ANAPC11, ANAPC2, ANAPC4, ANAPC5, ANAPC7, ATAT1, ATM, AURKA, AURKAIP1, AURKB, AURKC, BCL2L11, BIRC5, BUB1, BUB1B, BUB3, CCNA1, CCNA2, CCNB1, CCNB2, CCNB3, CDC16, CDC20, CDC23, CDC26, CDC27, CDC34, CDKN1A, CENPE, CEP250, CEP95, CLASP1, CLASP2, CSE1L, CSPP1, ESPL1, FBXO5, FBXW7, FZR1, HAUS8, HSPB1, KNTC1, MAD1L1, MAD2L1, MAD2L2, MAP9, MZT2B, NDC80, NEDD8, NEK2, NUP133, PRCC, PRP4K, PTTG1, RAE1, RAN, RCC1, SGO2, SMC1A, SMC3, STAG1, STAG2, TACC1, TACC2, TACC3, TPX2, TTK, UBD, ZW10, ZWILCH, ZWINT

Column: JCMM-29-e70318-s001.docx-5-ACTR2
Genes (73): ABRAXAS2, ACTR3, AGO4, AKAP8, ATRX, AXIN2, BAG6, BECN1, CCNE1, CCNE2, CDC14A, CDC42, CDC6, CENPA, CENPC, CENPI, CEP44, CEP57, CEP63, CHMP1A, CKAP5, CLIP1, CTNNB1, CUL3, DDX11, DLGAP5, ECT2, ERCC4, FAM110A, FANCD2, FEN1, GEM, INCENP, KIF14, KIF22, KIF23, KIF25, KIF2A, KIFC1, KPNB1, LATS1, MACROH2A1, MLH1, MOS, MSH4, MSH5, NCAPD2, NUP98, PAFAH1B1, PPP1CC, PPP2R1A, PRC1, RAB11A, RAD51C, RANBP2, RANGAP1, RB1, REC8, RPS27, SEC13, SFPQ, SHCBP1L, SMC4, SMC5, SYCP1, TERF1, TNKS, TOP2A, TOP2B, TRIP13, TTN, VPS4B, XPO1

Column: JCMM-29-e70318-s001.docx-5-AHCTF1
Genes (72): AKAP8L, ANKRD53, B9D2, BRIP1, CCNB1IP1, CDCA8, CENPH, CENPK, CENPM, CENPN, CENPO, CENPQ, CENPT, CENPU, CEP89, CHMP1B, CHMP2A, CHMP2B, CHMP4A, CHMP5, CHMP6, DSCC1, DSN1, EME2, ERCC6L, FANCM, FMN2, HDAC8, HORMAD1, INO80, KBTBD8, KIF18A, KIF2B, KIF4A, MAEL, MAP10, MCMBP, MIS12, MLH3, MUS81, NAA50, NCAPG, NCOR1, NDC1, NDE1, NDEL1, NIPBL, NSL1, NUF2, NUP107, NUP37, NUP85, NUSAP1, PINX1, PSRC1, RAB11FIP4, RACGAP1, RCC2, SACK1D, SEH1L, SLF1, SLF2, SLX4, SPATA22, SPC25, TAOK1, TEX11, TEX12, TEX15, TRAPPC12, VPS4A, WDR73

Column: JCMM-29-e70318-s001.docx-5-AKT1
Genes (71): ANXA11, APP, ARL3, BIRC2, BIRC3, CALM1, CAPG, CAPN6, CDC25B, CDK1, CENPP, CEP104, CEP19, CEP350, CETN1, CLTA, CLTC, CRMP1, CSNK1D, CTTN, CYLD, DCTN1, DIAPH1, DYNC1I1, E4F1, EFHC1, EML1, ERCC2, FBF1, GOLGA2, HSPA2, IRAG2, KAT2A, KIF11, MAK, MAP2K5, MAP4, MAPK1, MAPK14, MEI4, MEIKIN, MID1, MYH10, MYH9, NEDD9, NPM1, NR3C1, NUMA1, NUP43, ODF2, PARP4, PIN4, PKD2, PKHD1, POLB, PPP2CA, PPP2CB, RAD21L1, RNF212B, RPS3, RPS6KA2, RSPH1, SEPTIN7, SKA2, SLC25A5, SNCG, SPAST, SYCE1L, SYCE3, TUBGCP6, XIAP

Column: JCMM-29-e70318-s001.docx-5-ACOT13
Genes (73): AGBL5, ARHGEF2, ARL2BP, ARL8B, AUNIP, BIRC6, BIRC7, BRCC3, CBX1, CBX3, CEP162, CEP85, CIAO1, CIAO2B, CKAP2, CTDP1, DCTN3, DIDO1, EML2, GPSM2, HAUS1, HAUS2, HAUS3, HAUS4, HAUS5, HAUS6, HAUS7, INVS, JTB, KATNA1, KIF15, KIF20B, KIF3A, KIFAP3, KLHL42, LATS2, MAD2L1BP, MAP1S, MAP7D1, MAP7D3, MMS19, MTCL1, MTUS1, NIN, NLRC4, NSUN2, NUP62, OR2A4, PLEKHG6, POC1A, PPP2R3C, PRPF19, RASSF1, RGS14, RIF1, RMDN1, RMDN3, SAC3D1, SBDS, SEPTIN6, SHCBP1, SPAG8, SPECC1L, SPIN1, TBCCD1, TBL1XR1, TOPBP1, TTC28, TUBG2, TUBGCP2, TUBGCP4, TUBGCP5, YEATS2

Column: JCMM-29-e70318-s001.docx-5-ARL8A
Genes (73): ASPM, CCSAP, CENPV, CEP128, CEP170, CEP57L1, CHAMP1, CKAP2L, DNAAF1, DYNLL1, FAM110C, FRY, GEN1, HASPIN, HDAC3, HEPACAM2, ITGB3BP, KATNB1, KIF20A, KIF3B, KIF4B, KLHL21, KLHL22, LCMT1, LEMD2, LEMD3, MAEA, MAU2, MEIOB, MZT1, MZT2A, NCAPD3, NCAPH, NDRG1, NEDD1, NEIL2, NEK7, NSMCE2, NUBP2, NUDCD2, NUP160, PCID2, PDS5A, POC1B, POGZ, PSMG2, RASSF10, RMDN2, RNF212, RRS1, SEPTIN12, SKA1, SKA3, SPDL1, SPO11, STRA8, STX1B, SUN1, SYCE2, TADA3, TEX14, TOPORS, TPR, TTC23L, TUBB8, TUBGCP3, UNC119, USP44, VRK1, WAPL, WDR62, XRCC3, ZNF207

Column: JCMM-29-e70318-s001.docx-5-ALMS1
Genes (68): ANAPC15, ANKLE1, APC, BRCA1, BRCA2, CDCA5, CDK5RAP2, CENPF, CENPL, CHMP4B, CHMP4C, CHMP7, CLTCL1, CSNK2A1, CSNK2A2, CTCF, DIS3L2, DMC1, DUSP1, DYNC1LI1, DYNLT1, EME1, ESCO1, EVI5, HFM1, HORMAD2, IKBKG, KASH5, KIF18B, KIF2C, KNL1, KNSTRN, M1AP, MAPRE1, MEI1, MRE11, NEK6, NUDC, P3H4, PDS5B, PHB2, PHF13, PIBF1, PKP4, PLK1, PMF1, PPP1CA, PPP1R2, PTP4A1, PTTG2, RAD21, RNF2, SIRT2, SMC1B, SMC2, SPAG5, SPC24, SPICE1, STAG3, SYCE1, SYCP2, TBL1X, TENT4A, TUBG1, UBE2B, UBE2C, UBE2N, UMOD

Column: JCMM-29-e70318-s001.docx-6-ANAPC1
Genes (20): ANAPC10, ANAPC11, ANAPC15, ANAPC2, ANAPC4, ANAPC5, ANAPC7, APC, ATM, AURKA, AURKAIP1, AURKB, AURKC, BCL2L11, BIRC5, BRCA1, BRCA2, BUB1, BUB1B, BUB3

Column: JCMM-29-e70318-s001.docx-6-CASC5
Genes (19): CCNA1, CCNA2, CCNB1, CCNB2, CCNB3, CDC16, CDC20, CDC23, CDC26, CDC27, CDC34, CDK5RAP2, CDKN1A, CENPE, CENPF, CEP250, CLASP1, CLASP2, CSE1L

Column: JCMM-29-e70318-s001.docx-6-CSNK2A1
Genes (20): CSNK2A2, DUSP1, DYNC1LI1, ESPL1, FBXO5, FBXW7, FZR1, GEN1, HASPIN, HSPB1, KLHL22, KNTC1, LCMT1, MAD1L1, MAD2L1, MAD2L2, MRE11, NDC80, NDRG1, NEDD8

Column: JCMM-29-e70318-s001.docx-6-NEK2
Genes (20): NUP133, PCID2, PLK1, PPP1CA, PPP1R2, PRCC, PRP4K, PSMG2, PTTG1, RAD21, RAE1, RAN, RASSF1, RCC1, RNF2, SGO2, SMC1A, SMC1B, SMC3, SPDL1

Column: JCMM-29-e70318-s001.docx-6-STAG1
Genes (18): STAG2, TACC1, TACC2, TACC3, TEX14, TPR, TPX2, TTK, UBA3, UBD, UBE2B, UBE2N, USP44, XRCC3, ZNF207, ZW10, ZWILCH, ZWINT

Column: JCMM-29-e70318-s001.docx-7-DDR1
Genes (68): ABAT, ABCC5, ADAMTS20, ATG7, ATP2A3, BTF3L4, C16orf90, CARF, CILP, CKM, COMMD3-BMI1, CSK, CYB561A3, CYP46A1, CYREN, DAGLB, DCUN1D2, DISC1, DRP2, EIF3E, ELOA2, ELOVL1, EMX1, GALNT14, GMIP, GNAT1, GRIN2D, GRWD1, HSPB1, IQSEC2, KCNC3, KMT2B, KRTAP11-1, MAF1, MFHAS1, MORN3, MPL, OXCT1, PHF19, PHLDA1, PKIG, PKM, PKN1, PRMT2, PSD4, PTPRCAP, PTPRS, RNF180, RNF32, RNPEPL1, RPTOR, SCIMP, SEPTIN9, SIRPA, SLC39A2, SMARCD3, SNX8, STRC, SYNGR2, TMEM185B, TMEM51, TMEM68, TMPRSS11F, TP53I11, TRAPPC9, TRPM7, TSPAN2, TYMP

Column: JCMM-29-e70318-s001.docx-7-GCDH
Genes (65): ABCA3, ADAM12, ALKBH2, ANKRD50, ARFRP1, AZIN2, C1orf198, CABLES2, CARNS1, CCDC17, CCN5, CLIC5, DTHD1, ENTREP3, ERMAP, ESYT3, FAM181A, FBXL15, FGFBP1, FMO5, FOXL1, FPR3, HEXD, HR, IFI44, INPP4B, JUP, KCNK10, KCNMA1, KLF15, KLHL35, LDLR, LOXL4, MARK4, MATN2, MC1R, MOCOS, MRI1, MROH1, MRPS34, MYO15B, NOXA1, NUPR1, OBSCN, OCEL1, ORC5, PGRMC1, PLN, PTPA, RAB24, RBM20, RHOD, RHOT1, RIC8A, RUSC1, SIM2, SLC25A1, SMPD3, TACR1, TMEM184A, TMTC2, XYLB, ZNF423, ZNF784, ZNF850

Column: JCMM-29-e70318-s001.docx-7-TMEM241
Genes (54): AGAP3, AKAP3, ARHGEF19, ATP1A3, B4GALNT2, C1orf216, CCDC80, CENPB, CHRND, CLDN2, CSF3R, DDX4, DIRAS3, EPHB2, EVA1A, FBP1, FSTL3, GP1BA, GPATCH3, GRB7, H2AC25, HEYL, HRG, ITPRIPL1, LAMA3, LPO, LRRC14, MAPKAPK3, MYOC, NR2F6, OR2T11, OR52H1, OR5P2, PDE4C, PDZD7, PPIL6, PPP1R2C, PTGDR2, RAB34, RHCG, SCN8A, SIGLEC5, SLC5A12, SYDE2, SYTL4, TENT5B, TIMP2, TNNI2, TUNAR, WNK3, WNT3, WNT8A, ZNF668, ZSWIM5

Column: JCMM-29-e70318-s001.docx-7-VSNL1
Genes (52): ADH4, BAMBI, BRME1, CCDC9B, CD34, CTSW, CYP26A1, CYP7A1, DNAH5, F2RL1, FAM167B, FAM174B, GLYATL1, GNRH2, GPR83, GRK7, HSF2BP, KIRREL3, KRTAP7-1, LBX2, LILRA5, LKAAEAR1, LVRN, MID1, MINDY4, MLC1, OSGIN1, PCDHB12, PKNOX2, PRB1, PTGES3L, RAB9B, RBBP8NL, RNF112, SAG, SLC7A10, SLC9C2, SOX10, SUSD2, SV2B, SYNPO, SYT16, TDRD10, TERT, TMEM59L, TMIGD3, TRPM4, TRPM5, TST, UNC5B, VAMP5, WIPF3

Column: JCMM-29-e70318-s001.docx-7-MRC2
Genes (55): ADCY6, ALOX12B, ART5, ASIC4, AVPR2, C11orf42, C20orf203, C9orf57, CA11, CCDC61, CDK20, CHST3, CNTN6, COX7A1, CREB3L1, CSPG4, CYP3A7-CYP3A51P, DCHS2, DRAXIN, EXOC3L1, FBF1, FLT3LG, FOLR2, HCRTR1, HS3ST1, IFNA21, IL25, LAMC2, LDOC1, LYVE1, MAGEE1, MLNR, MMP9, MRAP2, MYO3A, NEUROG3, PHETA1, PHLDB1, PIWIL3, PRDM7, PRR22, RAPSN, RARG, RERG, RPL3L, RPRML, SH2D7, SMIM1, SORCS2, SYN3, TARM1, TGFA, TTLL10, WFIKKN1, ZP2

Column: JCMM-29-e70318-s001.docx-8-PLK5
Genes (42): ALS2, AP1M2, APBA1, ATG9A, ATP4A, CD300C, CEACAM20, CFAP300, CHIA, CHRDL2, CLDN4, CNKSR3, CYP4F2, EDN3, ESPNL, FASLG, FER1L5, FLT4, GATA6, GCSAM, GDAP1, GPR84, HTR3D, KCNT1, LEP, LYPD3, MCCD1, MEIS3, MOCS1, NTRK1, PLA2G2D, PLXDC2, PRSS48, RD3L, RNF148, SAXO1, SLC1A6, SLC40A1, SSC4D, STARD13, TSPAN10, WFDC5

Column: JCMM-29-e70318-s001.docx-8-KCTD21-AS1
Genes (40): ADAM33, ANKK1, ATP6V0D2, C1R, CCDC87, CCL20, CCL21, CDHR4, CENPE, COX4I2, DOK5, EGFLAM, ENTHD1, FOXL2, GPATCH4, H3C8, H4C13, HKDC1, HOGA1, IDO2, ITGA9, KLHL15, MLIP, NEK5, NLGN2, PDGFB, PLA2G4A, PRRX2, SATL1, SHISA9, SP7, SYT7, TBX5, THSD1, TMEM119, TMEM169, TRPM8, XIRP2, ZBTB47, ZMYND15

Column: JCMM-29-e70318-s001.docx-8-TMEM158
Genes (32): ADA2, ANAPC7, ATCAY, ATP13A5, BSX, CCDC40, CEP290, CREG1, EVPL, FOXG1, H1-6, H3C13, H4C7, HOMER3, HS6ST2, IGFBP6, IL20, KLK4, MXD1, NLRP5, NYNRIN, PCSK4, PLA2G4E, PREX2, RAB19, SIX5, TAS2R3, TCEAL5, TEX44, UPB1, ZFP57, ZNF462

Column: JCMM-29-e70318-s001.docx-8-LOC100133920
Genes (40): ACADS, ADM5, ADSS1, AMN, ART4, DDN, DTWD2, ERN1, F13B, FUOM, GGT7, GIPR, GPSM1, GRIA4, GSDMA, IL22RA1, LRRC46, MCHR1, MOSPD3, NLRP6, NR4A2, ODAPH, PLEKHB1, RIBC1, RIN1, SCML1, SDC2, SERPINA11, SHOX2, SIX4, SKOR2, SLC25A35, SPARC, SPRY4, SUGCT, TNFRSF1A, TTC39A, TUBB4A, USP11, VRK3

Column: JCMM-29-e70318-s001.docx-8-DNAH6
Genes (44): AACS, ABHD5, ADCY10, AK1, ALDH8A1, ALOX5AP, BAD, BORCS8, BRD3OS, CADM1, CASP10, CCNF, CDH1, CLIP3, CMYA5, COQ8A, CYP39A1, ERF, GET4, GLRX5, LHFPL6, LMNB2, MLKL, MUC20, MYB, MYO1A, NAA40, NAGPA, NAPSA, NPRL2, PAQR8, PRDM1, RAD54L, RELL1, SERGEF, SLC25A11, SLC25A28, SRSF4, TBC1D19, TSPAN18, ZNF329, ZNF473, ZNF695, ZNF724
